Paper: PMC8406734
Gene lists read by software from the paper's tables and supplementary files (Rummagene). Names were converted to human gene symbols, whatever the organism studied; row order is not kept.

Column: 13000_2021_1138_MOESM1_ESM.docx-0-Gene
Caption: By employing the WGS data, we detected **1**  Additional file 1: Supplementary Table 1. Somatic nonsynonymous single nucleotide variation detected by WGS in our lymphangioleiomyoma, but most were VUS except MST1 and TSC2
Genes (11): ANKRD36 FTCD GOLGA6L1 MST1 NBPF19 NBPF26 NECTIN3 POM121 TEX13D TSC2 USP17L20
